Paper: PMC9256578
Gene lists read by software from the paper's tables and supplementary files (Rummagene). Names were converted to human gene symbols, whatever the organism studied; row order is not kept.

Column: 281_2022_Article_950.nxml--Candidate_gene
Caption: smaller compared with associations with HLA alleles. For AIH, a coding variant rs3184504 in SH**2**  Genome-wide significant (P < 5 × 10−8) non-HLA susceptibility variants identified by two (hypothesis-free) GWAS for AIH and several genome-wide meta-analyses (GWMA) for PBC and PSC. Susceptibility variants for PBC and PSC from monocentric studies and studies with candidate gene are not listed. Variant: dbSNP name of the variant. Chromosome:position: human genome build hg37. Candidate gene: candidate gene from the respective publication. Fine-mapped to single variant: In cases where loci could be resolved to a single variant by Bayesian fine-mapping with high probability as causal (posterior probability > 50%), the name of the variant is indicated. NA: fine-mapping results not yet availableSH2B3CTLA4SYNPRMMEL1IL12RB2CD58FCRL3DENND1BINAVADNMT3ATMEM163STAT4PLCL2RARBCD80IL12ANFKB1TET2IL7RIL12BTNFAIP3ITGB8ELMO1IRF5ZC3HAV1LTRIM14WDFY4IRF7CCDC88BPOU2AF1CXCR5TNFRSF1ATNFSF11DLEU1RAD51BRIN3TNFAIP2CLEC16AIL21RDPEP3IRF8IKZF3MAPTCD226TYK2SPIBSYNGR1CD28POGLUT1LOC105374724CCR6TNFSF15BTG4LOC105369519ID2ST8SIA4NDFIP1PRDM1PVT1ETS1FAM177A1GRIPAP1AC073065.3RIC8BRP11-396B14.2BCL2L11GPR35MST1FOXP1IL21BACH2IL2RASIK2HDAC7PRKD2PSMG1UBASH3A
Genes (71): MST1, ETS1, CD58, SIK2, ELMO1, PRKD2, BCL2L11, POGLUT1, FAM177A1, IL21R, SYNGR1, IL21, CTLA4, NDFIP1, CCDC88B, NFKB1, GRIPAP1, IRF5, RARB, IRF7, UBASH3A, IL7R, PLCL2, IRF8, IL2RA, RAD51B, SH2B3, CCR6, BTG4, DNMT3A, RIC8B, PSMG1, IL12B, MMEL1, FOXP1, CD226, STAT4, MAPT, IKZF3, PRDM1, POU2AF1, CXCR5, WDFY4, SYNPR, RIN3, TNFRSF1A, ST8SIA4, IL12A, DENND1B, TNFAIP2, TNFSF11, BACH2, FCRL3, DPEP3, GPR35, ZC3HAV1L, CD80, ID2, TMEM163, IL12RB2, HDAC7, CD28, TNFAIP3, TNFSF15, TET2, TRIM14, SPIB, ITGB8, INAVA, TYK2, CLEC16A
